Paper: PMC11679638
Source: Rummagene, which extracts columns of genes from supplementary tables. Genes are given as human symbols even where the study used another organism, and not in the table's order.

Column: 10-1055-a-2495-1444.nxml-Table_1-Name
Genes (12): MGP, ANXA6, S100A12, S100A8, S100A9, BMP2, BMP4, ALPL, ANXA5, BMP7, BMP6, ANXA2
